Source: Rummagene, which extracts columns of genes from supplementary tables. Genes are given as human symbols even where the study used another organism, and not in the table's order.

Genes (7): BCL2, CDK2, CDK4, GAPDH, MMP1, MMP9, TCEAL1
Column: fonc-13-1164250.nxml--Primer; fonc-13-1164250.pdf-1-Primer
Caption: analyzed according to the 2-ΔΔCt relative quantification method. The primer sequences are listed in **Table 1**  Primer sequences used for qRT–PCRGAPDHcyclin D1cyclin ECDK2CDK4BaxBcl-2p21MMP1MMP9

Paper: PMC10258316
